Gene lists read by software from the paper's tables and supplementary files (Rummagene). Names were converted to human gene symbols, whatever the organism studied; row order is not kept.

Genes (9): CCL3, CXCL10, CCL17, CXCL9, CXCL12, CCL5, CCL4, CALCA, CCL2
Column: v1.xml-Table_2-Unnamed_0

Paper: PMC8792341
